Gene lists read by software from the paper's tables and supplementary files (Rummagene). Names were converted to human gene symbols, whatever the organism studied; row order is not kept.

Genes (47): BLVRB, FABP3, PGK1, CD99, FOLR2, DAB2, CRYBB1, ALDOA, CTSC, PLOD2, LYVE1, ENO1, VSIG4, FCGRT, CTSD, PMP22, PYGL, C2, PLTP, NINJ1, APLP2, HBE1, F13A1, TPI1, IGFBP4, C1QC, LDHA, BNIP3, GAPDH, SPP1, GATM, NRP2, CTSB, CSTB, SIGLEC1, COLEC12, NPL, EGFL7, ADM, TREM2, CD14, GYPC, TMIGD3, BLVRA, PLD3, LIPA, RNASE1
Column: JEM_20200891_DataS1.xlsx-YS_Mac1_Fig2_A-Gene
Caption: a gene signature derived from YS_Mac1, but not embryonic monocytes (Fig. 2 A and **Data S1**)  presents the gene signatures used for scRNA-seq enrichment analyses  Click here for additional data file

Genes (46): HLA-DRB5, PLAC8, HLA-DMB, JCHAIN, SLC38A1, PABPC1, DDX5, SOX4, EEF1G, TLR10, MNDA, PIK3CD, NBPF8, POU2F2, GNAS, HLA-B, LYZ, HLA-DQB1, CD74, CD48, FCN1, LCP1, SORL1, PAK1, FGR, NAP1L1, HLA-DRB1, PTPRC, RACK1, CX3CR1, CD1C, HLA-DRA, S100B, HLA-DPB1, CCDC88A, PRG2, CD37, HLA-DMA, HLA-DPA1, FAU, EEF1B2, TPT1, FGL2, S100A8, UBA52, ADAM28
Column: JEM_20200891_DataS1.xlsx-Monocyte_Fig2_A-Gene
Caption: a gene signature derived from YS_Mac1, but not embryonic monocytes (Fig. 2 A and **Data S1**)  presents the gene signatures used for scRNA-seq enrichment analyses  Click here for additional data file

Genes (48): RNASET2, GATM, CST3, NPC2, TMSB4X, CEBPD, LGALS1, SAT1, TMIGD3, HPGDS, BLVRB, C1QB, LST1, FCGRT, B2M, C1QA, CTSC, S100A9, CXCL8, VSIG4, SRGN, SPP1, AGR2, TYROBP, CD36, FOLR2, CYBB, RETN, GADD45B, CSF1R, ADAP2, CD14, C1QC, AIF1, CORO1A, FCER1G, F13A1, DAB2, ITGB2, CTSB, CD68, CCL4, CCL3, CREG1, MRC1, FTL, LYVE1, NINJ1
Column: JEM_20200891_DataS1.xlsx-CS10_Mac_Fig2_D-Gene
Caption: a gene signature derived from YS_Mac1, but not embryonic monocytes (Fig. 2 A and **Data S1**)  presents the gene signatures used for scRNA-seq enrichment analyses  Click here for additional data file

Genes (22): CSTB, A2M, FABP5, C1QA, CTSD, GPNMB, SDS, TREM2, RNASE1, LGALS3, CTSB, SPP1, CD68, PLIN2, CD9, APOE, FABP4, APOC1, MAFB, C1QC, C1QB, CD63
Column: JEM_20200891_DataS1.xlsx-SAMac_Fig4_J-Gene
Caption: a gene signature derived from YS_Mac1, but not embryonic monocytes (Fig. 2 A and **Data S1**)  presents the gene signatures used for scRNA-seq enrichment analyses  Click here for additional data file

Genes (132): MSR1, TMIGD3, SLC40A1, VCAM1, HMOX1, CXCL12, VMO1, FUCA1, MARCO, C1QA, FNBP1, ABCA1, ATP2B1, C1orf54, SELENOP, MAFB, CCR1, ISG15, DAB2, RAB32, CD38, LILRB5, WWP1, EPB41L2, CCL4L2, LGMN, SLCO2B1, MAF, ADAP2, LYVE1, HSP90B1, A2M, IFI6, CTSL, ANKH, CD81, SMPDL3A, PLD3, MRC1, C1QB, PSAP, CREG1, CTSZ, BASP1, FPR3, CD59, MS4A6A, ALDH1A1, GPR137B, CD63, IFI27, ETV5, APOC1, CD68, IGSF6, CTSB, ME1, ARL4C, SCD, FRMD4B, MS4A4A, SPATS2L, PDK4, NINJ1, MS4A7, PFKFB3, CPVL, SAT1, C1QC, GLUL, MMD, ZFP36L1, SLC7A8, ITM2B, GPNMB, C2, CD163, MT2A, CCL4, SCARB2, ICAM1, TSPAN4, RND3, FCGR3A, FCGRT, ATP1B1, MAP3K8, CD84, BLVRB, SDC3, FTL, NPL, FABP5, CETP, ASAH1, PLEK, RGL1, CCL3, PYGL, RAB20, MPP1, IL18, LIPA, PRDX1, FABP3, PLAC8, KCNMA1, CCL8, VSIG4, ITLN1, CCL3L3, P2RY13, GPX1, PDE4DIP, CALHM6, MCOLN1, AXL, STOM, CTSC, CFP, NR1H3, MARCKS, NRP1, SUCNR1, CTSD, CD5L, CDH5, FOLR2, APOE, PRNP, GATM, SIGLEC1
Column: JEM_20200891_DataS1.xlsx-Kuppfer_Cell_Fig4_J-Gene
Caption: a gene signature derived from YS_Mac1, but not embryonic monocytes (Fig. 2 A and **Data S1**)  presents the gene signatures used for scRNA-seq enrichment analyses  Click here for additional data file

Paper: PMC7579740
